Paper: PMC11952432
Gene lists read by software from the paper's tables and supplementary files (Rummagene). Names were converted to human gene symbols, whatever the organism studied; row order is not kept.

Column: media-1.xlsx-SupplmentaryTable_2-Supplmentary_Table_2_List_of_the_479_genes_targeted_for_sequencing_on_the_UCSF500_Cancer_Panel
Genes (477): SETBP1, CCND1, SMARCA4, TLR4, MEN1, RET, PTPRK, TCF7L2, PAX3, EIF1AX, ARFRP1, FANCA, GNAQ, RUNX1, ASXL1, DCC, ETV6, RNF43, CALR, CUX1, NCOA3, TRAF7, NFKBIA, TBX3, NOTCH1, FYN, ERG, IDH2, NUTM1, FUBP1, MYCN, MDM2, KEAP1, BRCA2, MAPK1, FUS, FGF14, EPCAM, U2AF1, CRKL, CLDN18, NF1, CNOT3, KMT2A, MPL, ARHGAP35, RAD51D, DDX3X, PPP2R1A, TFEB, TRIM28, HMGA2, CDK12, HDAC4, MAP3K9, ACVR1, DNMT3A, FOXL2, CCND2, DNAJB1, SLITRK6, FGF4, CIC, FANCF, XPO1, PAK1, PLCB4, SPRY1, PAX5, RAD50, FLT1, CHD4, JAK1, BTK, TRAF3, EPHA3, USP7, TET2, SMO, PDK1, MYCL, PAX8, AXL, NSD2, AKT2, CDH1, GLI2, AKT3, DDR2, PRKAG2, ZNF217, MYH9, REL, TSHZ2, IGF2R, FRS2, EPHB1, RELA, PTPN1, CREB1, NF2, ROS1, ABL1, PRKAR1A, BCL2L12, GPC3, DUSP2, BARD1, KDM5C, SIN3A, BTG1, IKBKE, MGA, BCOR, RRAS, ARID2, ESR2, MAP3K1, GATA1, BRIP1, STAT3, NSD1, MSH2, MYD88, RIT1, SOS1, RAD51C, MGMT, CBL, CYLD, KAT6A, CCNE1, MED12, PRKACA, MAP3K2, BCL2L1, BAP1, SMAD2, TFE3, HIF1A, EBF1, TNFAIP3, CBLB, TNFRSF14, SOX2, COL1A1, JAK2, SOCS1, FOXO1, AURKB, NTRK1, TGFBR2, ELF3, GATA2, DDX41, ZMYM3, RICTOR, EGFR, SF3B1, SMAD3, CDKN1A, ID3, STAG2, PRKN, TSHR, RUNX1T1, ATF1, IL7R, PTPN11, BCL2A1, IPMK, MAML2, IRF4, EZH1, CARD11, MSH3, HDAC9, NOTCH3, SH2B3, EMSY, LEF1, MITF, RAF1, CHEK1, PTCH2, NBN, ZFHX3, EPHA7, POLQ, TSHZ3, PRKDC, KMT2D, SETD2, FH, FANCL, RASA1, NT5C2, SPRED1, TADA1, MCL1, CEBPA, SMC1A, FGF19, FGFR4, HNF1A, PALB2, RBM10, SMARCA2, RAD51, SNCAIP, ERBB4, POU3F2, NCKAP5, CDC73, H3-3B, MTOR, EPHA2, CHD2, CCN6, SLIT2, ARID1B, FGF23, SPRY4, GLI1, CTNNB1, SDHD, BLM, STAT4, SHH, STAT6, RAC1, CDK4, CSF3R, XBP1, FANCG, CDKN2B, JAZF1, PTPRD, FAT3, MAP2K4, CSF1R, SOX9, BCL2, TOP2A, CDK8, ROBO1, PTPRT, PPM1D, KIT, MSH6, PIK3CA, MET, CRCT1, BCL6, MEF2B, SYNE1, PRKCA, EP300, KLHL6, SS18, SYK, GRIN2A, LRP1B, GRM3, KRAS, PTEN, CD274, YWHAE, KDM5A, IL2RB, APC, EGR1, EPOR, SUFU, ASXL2, AURKA, CREBBP, DIS3, MLH1, RRAGC, ADGRA2, CDKN1B, CDKN2A, VEGFA, RB1, AXIN1, FGF10, TERT, ZNF703, MAP2K1, ACVR1B, ATR, TMPRSS2, FGFR3, WT1, SPTA1, PDGFB, LIFR, KDM6A, SMARCB1, IGF2, SMC3, DUSP4, SRSF2, CDKN2C, KNSTRN, ESR1, ABL2, EPHA5, NUP93, H3C2, TENT5C, FLT3, FGFR2, PAX7, FGF6, KMT2B, JAK3, CHD1, SPEN, CBFB, ARID1A, EWSR1, AXIN2, PREX2, ERCC1, GNA11, IRS2, PDGFRA, SRC, DYNC1I1, MAP3K5, GNA13, ASH2L, PPP6C, OR5L1, FLCN, PHOX2B, BCL2L2, BRAF, FANCC, IGF1R, IDH1, TSC2, ERRFI1, FGFR1, MYBL1, NRAS, CCND3, CD79B, TSLP, FGF3, GAB2, ZRSR2, RPL10, KLF4, RRAS2, EZH2, PRKCH, ARAF, CD79A, NIPBL, ATRX, MYC, CHEK2, ARID5B, FOXP1, NTRK2, NAV3, ESPL1, PBRM1, NKX2-1, TYK2, FAT1, MAP2K2, HEY1, LZTR1, APOBEC3G, NFE2L2, TOP1, CUL3, RSPO3, TSC1, HGF, STK11, NPM1, MAP3K7, NFKBIE, MRE11, RAD21, DICER1, MUTYH, MDM4, FANCE, RHEB, DUSP6, ERCC2, DDIT3, FBXW7, BCORL1, H3-3A, SDHB, TP53, HSPA5, PLAG1, NTRK3, MLH3, INHBA, DGKH, TTYH1, PIK3CG, PDGFRB, AKT1, YAP1, ATM, COL2A1, POT1, SOX10, RSPO2, RHOA, PMS1, VHL, PTPRB, CHD5, ZBTB20, IKZF2, SPRY2, BRCA1, ALK, NCOA2, HOXB13, CXCR4, KDR, FLT4, IKZF3, PIK3R2, CTNNA1, ERBB2, PTCH1, HRAS, PRDM1, AR, AJUBA, WRN, CTCF, GSK3B, RPTOR, PDCD1LG2, PTK2B, ETS1, SMAD4, SOS2, DOT1L, MYB, INPP4B, IKZF1, BRD4, HSP90AB1, ELOC, GATA3, PAK3, HSPA2, SPOP, RASA2, FOXA1, ERBB3, NCOR1, GNAS, CDC42, POLD1, PIK3R1, POLE, PHF6, CDK6, AMER1, RARA, EDNRB

Column: media-1.xlsx-SupplementaryTable_5-Supplementary_Table_5_Antibodies_used_for_multiplexed_sequential_immunofluoresence
Genes (12): IL6R, CTLA4, P2RY12, CD274, CD4, PECAM1, CD163, CD8A, SOX2, GFAP, CD68, PTPRZ1
